Paper: PMC3390598
Gene lists read by software from the paper's tables and supplementary files (Rummagene). Names were converted to human gene symbols, whatever the organism studied; row order is not kept.

Column: jcav03p0285.nxml--Antigen
Caption: factors expression, the result of statistical analysis showed that only difference in expression between G**2**  Comparison of expression of growth factors. (NS- not significant, S-significant)FGF2FGF7EGFEGFRIGF1IGFRPDGFHGFαcMet
Genes (6): EGF, EGFR, FGF2, FGF7, IGF1, IGF1R
